Paper: PMC8544037
Gene lists read by software from the paper's tables and supplementary files (Rummagene). Names were converted to human gene symbols, whatever the organism studied; row order is not kept.

Column: IJO-69-2385.nxml--Grade_Position
Caption: trainees had more experience of performing lateral canthotomy and cantholysis in an elective setting [**Table 3**]  Number of cases performed in an elective setting (percentages in brackets per grade)ST1ST2ST3ST4ST5ST6ST7
Genes (7): CD82, CRYBG1, DENND2B, MMP11, SDCBP, ST7, YES1

Column: IJO-69-2385.nxml--None
Genes (6): CD82, CRYBG1, DENND2B, MMP11, SDCBP, ST7
